Paper: PMC9598574
Gene lists read by software from the paper's tables and supplementary files (Rummagene). Names were converted to human gene symbols, whatever the organism studied; row order is not kept.

Column: biology-11-01517.nxml--Gene
Caption: two-hybrid system was observed for 14 candidates in addition to thioredoxin (Figure 1 and **Table 3**)  Candidate host partners of SlrP identified in a yeast two-hybrid screenABHD14BANP32ACEP97EXOSC7LSM2MITD1NOP58PLK4PPP1R7RABIFSNRPD2TBCETXNXRCC6ZFPM1
Genes (15): ABHD14B, ANP32A, CEP97, EXOSC7, LSM2, MITD1, NOP58, PLK4, PPP1R7, RABIF, SNRPD2, TBCE, TXN, XRCC6, ZFPM1
